Source: Rummagene, which extracts columns of genes from supplementary tables. Genes are given as human symbols even where the study used another organism, and not in the table's order.

Genes (18): COX10 GBE1 EPHX1 GLUD1 PAFAH1B1 GLUL GPX2 PDE8B LPCAT3 OCRL RRM2 GLUD2 AKR1B10 MTHFD2 MDH1 COMT GSTM3 PFKL
Column: jcav12p3796.nxml--Gene_symbol
Caption: regression. Among the 56 genes significantly associated with the OS in univariate Cox regression, **1**  Genes with log2FC, FDR and their coefficients in the prognostic model after LASSO regressionLog2FC‡COX10COMTGPX2AKR1B10GLUD1LPCAT3GSTM3GLUD2MTHFD2EPHX1PDE8BGLULMDH1GBE1PFKLPAFAH1B1RRM2OCRL

Paper: PMC8176239
